Paper: PMC11945075
Source: Rummagene, which extracts columns of genes from supplementary tables. Genes are given as human symbols even where the study used another organism, and not in the table's order.

Column: pharmaceuticals-18-00325.nxml-Table_1-RNA_Levels
Genes (6): TXNRD1, TXNRD2, SLC7A11, PCBP1, FTH1, NCOA4
